Source: Rummagene, which extracts columns of genes from supplementary tables. Genes are given as human symbols even where the study used another organism, and not in the table's order.

Genes (10): CTSS, GSDMD, IL10, IRF1, IRF3, IRF4, IRF5, IRF7, IRF8, MRC1
Column: 12876_2022_Article_2146.nxml--Gene_name
Caption: were performed in triplicate. Primers used in the study can be found in Table **1**  Primers used in the studyCTSSIL-1βTNF-αIL-10Caspase-1TrypsinogenGSDMDCD11cCD206IRF1IRF3IRF4IRF5IRF7IRF8β-actin

Paper: PMC8858517
